Paper: PMC9253268
Gene lists read by software from the paper's tables and supplementary files (Rummagene). Names were converted to human gene symbols, whatever the organism studied; row order is not kept.

Column: fimmu-13-912933.nxml--Gene_Symbol
Caption: them, there were 135 RA-related genes reversely regulated by the treatment of BHGZD ( **Table 1**)  The information on 135 RA-related genes reversely regulated by the treatment of Baihu-Guizhi decoction (BHGZD)ACKR4AQP3ARSIC7CAR13CFBCHL1CUBNCYP26A1CYP2W1EGLN3EXPH5GAS2MARCKSHHIPID4PKHD1L1TNMDTUBB3UNC5CLUTS2RVSNL1ADCY5AGRPALDOCANGPTL2ASTN1ATF5BFSP2BGLAPBRICD5BTLACASP12CBLN2CCDC92CD177CD79ALCDCA2CELA1CLUCRABP1CRABP2CTDSPLCTTNCXCL2CXXC4DACT1DDX25DENND2CDNAH1DOK4ECE2EHD2ELNERFEF11RF2RL3FAM184AGADD45GGAS2L1GNAZGP1BBGP9GRB10GSTA1HIVEP3KATNAL1KCNS3KLHL13KLRA22LARGE1LHFPL6LIPGLOC100912228LOC102556092LOXL3LRRC71LY6G6FLYVE1MAPK8IP1MCPT1L1MESTMMRN1MMRN2MRVI1MSRAMYCT1MYL9NRGNNRIP3OLFM4PCDHGB5PDE3APF4PKIAPLA2G2APLOD2PLTPPPIFPROSER2PTPN13RASL10AREEP2RPAP1RPP25RT1-HARTP4SCAISCARF1SEC14L5SEMA5ASEPT10SERPINE2Sh3bgrSHPKSLC6A4SMPDL3BSTON2SYT5SYTL4TAL1THBS1TMEM56TP53TG5TREML1TRIM17TYRO3UNC13BVSIG2VWFWNT2XKR8YAP1ZCCHC12ZFP780B-PS1
Genes (126): ACKR4, ADCY5, AGRP, ALDOC, ANGPTL2, AQP3, ARSI, ASTN1, ATF5, BFSP2, BGLAP, BRICD5, BTLA, C7, CASP12, CBLN2, CCDC92, CD177, CDCA2, CELA1, CFB, CHL1, CLU, CRABP1, CRABP2, CTDSPL, CTTN, CUBN, CXCL2, CXXC4, CYP26A1, CYP2W1, DACT1, DDX25, DENND2C, DNAH1, DOK4, ECE2, EGLN3, EHD2, ELN, ERFE, EXPH5, F11R, F2RL3, FAM184A, GADD45G, GAS2, GAS2L1, GNAZ, GP1BB, GP9, GRB10, GSTA1, HHIP, HIVEP3, ID4, IRAG1, KATNAL1, KCNS3, KLHL13, LARGE1, LHFPL6, LIPG, LOXL3, LRRC71, LY6G6F, LYVE1, MAPK8IP1, MARCKS, MEST, MMRN1, MMRN2, MSRA, MYCT1, MYL9, NRGN, NRIP3, OLFM4, PCDHGB5, PDE3A, PF4, PKHD1L1, PKIA, PLA2G2A, PLOD2, PLTP, PPIF, PROSER2, PTPN13, RASL10A, REEP2, RPAP1, RPP25, RTP4, SCAI, SCARF1, SEC14L5, SEMA5A, SEPTIN10, SERPINE2, SHPK, SLC6A4, SMPDL3B, STON2, SYT5, SYTL4, TAL1, THBS1, TLCD4, TNMD, TP53TG5, TREML1, TRIM17, TUBB3, TYRO3, UNC13B, UNC5CL, UTS2R, VSIG2, VSNL1, VWF, WNT2, XKR8, YAP1, ZCCHC12
